Paper: PMC4404064
Source: Rummagene, which extracts columns of genes from supplementary tables. Genes are given as human symbols even where the study used another organism, and not in the table's order.

Column: 12885_2015_1212_MOESM2_ESM.pdf-0-Gene_Symbol
Genes (26): ABCB6, ALAS1, BCL6, CAMP, CCNA2, CLIC4, CXCR4, FANCD2, FCRL1, HAX1, HSPD1, HTRA2, MLF1, MRPL35, MRPL37, MRPS9, NRAS, PCCB, PIK3CA, PIK3CB, RAPGEF2, SLC16A14, SLC25A38, TET2, UROD, VHL

Column: 12885_2015_1212_MOESM2_ESM.pdf-1-HSPA4
Genes (29): ACAT1, ALAD, ATM, CAPRIN2, CCNB1, CCNE2, CDK6, CELF2, CLIP2, CTNNA1, CUX1, E2F3, ENG, ESR1, FAS, FXN, JAK2, KMT2C, MRPL18, MRPL41, MRPL42, MTFR1, PIK3CG, SLC25A37, STOML2, SYNE1, TUSC1, UROS, VCL

Column: 12885_2015_1212_MOESM2_ESM.pdf-2-MTERFD3
Genes (31): ABCB7, ADAMTS1, ARG2, BCL2, CCNB2, CCNE1, CDH13, CDK2, CEBPA, CHFR, CYB5A, CYP4F3, DICER1, E2F1, FECH, FLT3, GART, GCAT, GDF15, HSP90B1, IQGAP1, MRPL27, PCK2, PHLPP1, PHLPP2, SHMT2, SOD1, TCL1A, TGM2, TIMM50, TIMP3
